Paper: PMC9876800
Source: Rummagene, which extracts columns of genes from supplementary tables. Genes are given as human symbols even where the study used another organism, and not in the table's order.

Column: 41586_2022_5575_MOESM4_ESM.xlsx-ser_thr_all_raw_matrices-Unnamed_0; 41586_2022_5575_MOESM4_ESM.xlsx-ser_thr_all_norm_matrices-Unnamed_0; 41586_2022_5575_MOESM4_ESM.xlsx-ser_thr_all_norm_scaled_matrice-Unnamed_0; 41586_2022_5575_MOESM3_ESM.xlsx-Table_S1_Data-Matrix_name
Genes (260): RPS6KA4, SRPK2, MAP3K19, PINK1, VRK1, HASPIN, TAOK2, WNK3, TTBK1, SNRK, CAMKK2, MYLK4, TSSK1B, ACVR1B, MAP3K2, WNK4, PAK1, HIPK1, RIPK2, ATM, PAK2, CDK13, PLK2, GRK5, TLK1, MAPKAPK3, CAMK2G, STK11, GSK3B, DCLK2, WNK1, SIK2, PKN3, TNIK, CDC7, DYRK3, DAPK1, NEK9, HIPK4, ROCK1, GCK, NEK6, MAP3K1, CAMK2B, EIF2AK2, TGFBR1, PLK1, MAPK8, MAP2K1, CDK19, PKN2, MARK1, CDK16, PRKACB, MAPK3, VRK2, NEK2, PAK6, MAPK15, PRKCA, PRKG1, NEK1, CAMK1D, LRRK2, PRKDC, SBK1, PIM3, AKT3, CAMK4, CDK7, MARK4, EEF2K, GRK1, IKBKE, TTBK2, IKBKB, PHKG1, MAP2K5, NEK4, PRKCI, NUAK1, MASTL, PAK4, CLK3, STK32B, MAPKAPK2, PRKCD, DSTYK, BRSK1, PRKCG, CDKL5, HIPK2, CDK14, PIM1, PAK3, AURKA, DYRK4, CDK17, TSSK6, PAK5, ATR, MAP4K5, MAP3K9, PHKG2, MAP3K5, TBK1, STK3, MAP2K2, MAP3K6, BUB1, ERN1, MARK2, CDK4, CDK3, PRKCB, MAPK7, STK24, CDC42BPB, GRK6, PRKCE, PRKACA, CDK9, NUAK2, CDKL1, OSR1, RIPK4, CSNK2A1, MAPKAPK5, STK33, TRPM6, PLK3, CAMK2D, PRKG2, CLK2, BMP2K, TTK, MAP4K4, TGFBR2, BRAF, MARK3, CDK12, SMG1, IRAK4, TLK2, NLK, CIT, RAF1, BMPR2, MAPK1, DYRK1B, CAMK1G, MYO3B, LATS2, SRPK1, PRKD2, CDK8, RIPK1, EIF2AK1, ACVR2A, SGK1, NEK7, MAPK10, SRPK3, MAPK9, STK17A, NEK5, CSNK2A2, SIK3, MAPK11, DAPK3, BMPR1B, MAP3K10, RPS6KA5, MINK1, NEK3, SGK3, GRK4, SLK, GRK2, CHEK1, DAPK2, LATS1, ULK1, MAP3K15, PLK4, MKNK2, CAMK2A, CDK5, CDK6, BRSK2, STK32C, ROCK2, CDK1, MST1, NIM1K, MTOR, ULK2, UHMK1, RPS6KA2, CDK2, ACVR2B, IRAK1, TSSK2, MOS, TP53RK, MAP3K11, STK26, RIPK3, RPS6KA6, CDK10, MAK, MAP3K21, AKT2, MAP3K3, NEK8, STK10, HIPK3, PBK, DYRK2, CDC42BPA, HUNK, BCKDK, CDK18, CLK1, ACVR1, NEK11, MKNK1, PKN1, GAK, PDK1, BMPR1A, STK25, DCLK1, RPS6KA3, CAMKK1, MOK, FAM20C, AKT1, MAP3K20, TRPM7, GRK7, MELK, MYO3A, CILK1, PRKX, MAP4K1, DYRK1A, GSK3A, CHEK2, AAK1, GRK3, PASK, EIF2AK4, EIF2AK3, CHUK, CLK4, PIM2, PRKD3, STK38L, PRKD1

Column: 41586_2022_5575_MOESM3_ESM.xlsx-Table_S1_Data-Gene
Genes (303): PRKACG, PHKG2, BCKDK, NLK, ACVR1, MYO3A, CSNK2A2, TGFBR1, CAMK1, NEK2, EEF2K, GRK3, HUNK, SRPK3, TLK1, OXSR1, PRKDC, MAP2K1, DSTYK, PRKCD, EIF2AK2, BMPR1B, LATS1, NEK3, SGK3, MAP3K5, SIK1, MYLK, CDKL1, SIK2, DYRK1A, MINK1, MAP4K1, TTBK2, PRKCZ, MAP4K3, PRKCE, TRPM6, MAP3K8, MAP4K2, STK32C, BMP2K, CSNK1G3, DCLK1, UHMK1, MAP3K15, TAOK1, MAP4K4, BMPR1A, MAP3K2, DYRK3, STK10, PAK5, CLK2, PLK4, ROCK1, RPS6KB2, MYLK2, CDK2, PKN1, TSSK1B, HIPK1, GRK2, PRKACA, PKN3, BUB1, CSNK1D, PRKCA, PNCK, DAPK2, PRKCI, STK38, STK26, RPS6KA4, PINK1, CDKL5, STK38L, CDK9, HIPK3, MAP3K1, CDC42BPB, AKT1, STK11, CSNK1G1, PIM1, MAK, AKT3, CAMKK1, CSNK1G2, NIM1K, STK32B, MAPK1, RPS6KA5, PRKCH, MAP2K5, RPS6KA3, CDK14, ATM, GSK3A, HASPIN, ULK2, MARK4, DCLK2, GRK4, LATS2, TSSK2, CAMK2D, RIPK2, SRPK2, STK16, MYO3B, AAK1, GRK6, MAP3K20, TLK2, BRAF, PRKD2, MKNK2, MAPK11, ACVR2B, MAP3K21, SMG1, GAK, NEK9, MAP3K12, TTBK1, GSK3B, TAOK3, CSNK1A1, VRK1, STK4, ALPK1, PAK3, MAPK15, CDK13, CDK18, DAPK1, CDK8, MYLK3, SBK1, CAMK4, MAPK3, MAPK7, PRKCB, CDK4, PDPK1, RPS6KA1, TP53RK, GRK1, RIPK3, GRK5, STK17A, TAOK2, AKT2, DYRK1B, DYRK4, PRKAA1, PDK1, PIM3, MAP3K14, IKBKB, FAM20C, MKNK1, TGFBR2, CHUK, IRAK1, PRKAA2, RPS6KA6, STK24, AURKC, MAP3K11, NEK8, PLK1, STK3, CSNK1E, CDC7, DAPK3, ULK1, MAPK12, HIPK4, MAP3K9, ATR, CSNK1A1L, HIPK2, PLK2, PLK3, SGK1, MAPK14, SIK3, NEK4, CLK4, EIF2AK3, PBK, RPS6KB1, MAPK8, RPS6KA2, CHEK1, EIF2AK4, CDK17, WNK4, CAMK2G, PRP4K, SLK, PIM2, GRK7, MAP3K6, PAK4, VRK2, MAP3K3, MAP3K10, RIPK1, PRKX, RIPK4, MAP2K2, STK33, CAMK1G, MASTL, PRKCQ, PRKG1, PDK4, STK25, CAMK1D, PAK1, CDK10, MARK2, SRPK1, CHEK2, CAMKK2, STK39, MOS, CLK3, NEK5, ACVR1B, NEK6, CILK1, MAPK10, MOK, EIF2AK1, AURKB, BRSK2, TNIK, AURKA, PKN2, MARK3, PRKG2, WNK3, PRKD3, MELK, CDK19, PRKACB, CDK16, BRSK1, MAP3K7, MAPK13, BMPR2, PHKG1, WNK1, CIT, CAMK2A, NEK1, MYLK4, RAF1, CDK12, MAPKAPK5, ERN2, NUAK2, CDC42BPA, CAMK2B, MARK1, LRRK2, CLK1, MAPK9, CDK6, ROCK2, TBK1, CDK5, TRPM7, ERN1, CSNK2A1, MAPKAPK3, PAK6, TTK, NEK7, CDK7, ACVR2A, PAK2, PASK, MAP3K19, DYRK2, IRAK4, MAP4K5, IKBKE, CDK3, CDK1, MTOR, NEK11, DMPK, NUAK1, PRKCG, PRKD1, TSSK6, SNRK, MAPKAPK2

Column: 41586_2022_5575_MOESM6_ESM.xlsx-Supplementary_Table_4_Data-Gene_names
Genes (26): HUWE1, UTP14A, RNF213, XPC, HIRIP3, BCLAF1, RAD50, YY1, ACIN1, CAST, TP53BP1, MCM6, DSN1, BRCA1, POP1, ADNP, GTF3C2, PNN, NBN, HMGA1, FKBP5, NUCLEOLIN, PELP1, TOP1, PRKRA, SP100
